Paper: PMC13348657
Gene lists read by software from the paper's tables and supplementary files (Rummagene). Names were converted to human gene symbols, whatever the organism studied; row order is not kept.

Column: ADVS-9999-e76538-s002.docx-4-Gene; ADVS-13-e76538-s002.docx-4-Gene
Genes (13): AREG ESR1 FOXJ1 GAPDH GATA2 GPX3 HSD17B2 LIF PAEP PGR SOX17 SOX9 SPP1
